Paper: PMC9004540
Source: Rummagene, which extracts columns of genes from supplementary tables. Genes are given as human symbols even where the study used another organism, and not in the table's order.

Column: can-21-1168_supplementary_data_suppst1-8.xlsx-Supplementary_Table_1-Unnamed_1
Caption: Click here for additional data file
Genes (70): SQSTM1 GLB1 HIF1A IFI30 CTSA PIP4P1 ATP6V1E1 ATP6V0C NAGLU GABARAP PLBD2 GNPTG HPS5 BLOC1S3 MCOLN1 VPS35 VPS26A GLA SLC36A1 PPT1 CTNS RRAGC BECN1 VPS11 CTSD CLN3 NAGPA CTSB HEXA ATP6V1A ATP6V0B CD63 CLCN7 TPP1 SCPEP1 ATP6AP1 VPS18 GUSB PRKAG2 NEU1 RAB7A GLMP ATP6V0D1 HEXB BLOC1S1 GALNS SGSH ATP6V0D2 SUMF1 ATP6V1D ASAH1 GBA1 ATP6V0A1 ATP6V1G1 UVRAG ATP6V1H M6PR LAMP1 IGF2R ATP6V1B2 GAA ATP6V1C1 VPS8 HPS1 VPS33A CTSF WDR45 STK4 PSAP HPS3

Column: can-21-1168_supplementary_data_suppst1-8.xlsx-Supplementary_Table_1-Unnamed_3
Caption: Click here for additional data file
Genes (36): SLC7A13 SLC1A2 SLC36A4 SLC38A2 SLC38A10 SLC7A2 SLC36A3 SLC7A8 SLC1A6 SLC7A10 SLC7A6 SLC38A1 SLC38A9 SLC38A4 SLC7A1 SLC36A1 SLC1A7 SLC38A8 SLC6A5 SLC38A11 SLC7A11 SLC36A2 SLC7A7 SLC1A1 SLC7A4 SLC7A14 SLC3A1 SLC38A5 SLC7A3 SLC38A7 SLC6A9 SLC1A3 SLC1A4 SLC38A6 SLC7A9 SLC38A3
